Paper: PMC9284586
Gene lists read by software from the paper's tables and supplementary files (Rummagene). Names were converted to human gene symbols, whatever the organism studied; row order is not kept.

Column: mmc1.doc-3-CD_marker
Genes (10): CR2, CD27, CD19, PTPRC, CD24, CD28, CD8A, CD4, CD38, B3GAT1
